Paper: PMC9649432 (part 1 of 2)
Source: Rummagene, which extracts columns of genes from supplementary tables. Genes are given as human symbols even where the study used another organism, and not in the table's order.

Column: 41588_2022_Article_1199.nxml--Closest_gene; 41588_2022_1199_MOESM4_ESM.xlsx-Supplementary_Table_1-Unnamed_10
Caption: We identified 18 independent sequence variants at 17 loci in the combined GWAS (Table **2**)  GWASs with NAFL (combination of PDFF and NAFL ICD-10 code diagnosis)PNPLA3TM6SF2APOETRIB1GCKRGPAMCOBLL1PNPLA2TMC4MTARC1TOR1BAPOHADH1BMTTPGUSBHFEERLIN1
Genes (17): ADH1B, APOE, APOH, COBLL1, ERLIN1, GCKR, GPAM, GUSB, HFE, MTARC1, MTTP, PNPLA2, PNPLA3, TM6SF2, TMC4, TOR1B, TRIB1

Column: 41588_2022_1199_MOESM4_ESM.xlsx-Supplementary_Table_3-Unnamed_6
Caption: We identified **1**  Supplementary Tables 1–17
Genes (7): CRCP, GUSB, HSD17B13, MBOAT7, PNPLA3, TMC4, TOR1B

Column: 41588_2022_1199_MOESM4_ESM.xlsx-Supplementary_Table_4-Unnamed_6
Caption: We identified **1**  Supplementary Tables 1–17
Genes (19): ADH1B, APOE, APOH, COBLL1, ERLIN1, GCKR, GPAM, GUSB, HFE, HSD17B13, MTARC1, MTTP, PNPLA2, PNPLA3, SERPINA1, TM6SF2, TMC4, TOR1B, TRIB1

Column: 41588_2022_1199_MOESM4_ESM.xlsx-Supplementary_Table_7_-_Soma-Unnamed_1
Caption: We identified **1**  Supplementary Tables 1–17
Genes (15): ADH1B, APOE, APOH, COBLL1, GCKR, GPAM, GUSB, HFE, HSD17B13, MTARC1, PNPLA3, SERPINA1, TM6SF2, TMC4, TRIB1

Column: 41588_2022_1199_MOESM4_ESM.xlsx-Supplementary_Table_7_-_Olink-Unnamed_2
Caption: We identified **1**  Supplementary Tables 1–17
Genes (14): ADH1B, APOE, APOH, COBLL1, ERLIN1, GCKR, GPAM, GUSB, HFE, HSD17B13, MTARC1, PNPLA3, SERPINA1, TM6SF2

Column: 41588_2022_1199_MOESM4_ESM.xlsx-Supplementary_Table_7_-_Olink-Unnamed_4
Caption: We identified **1**  Supplementary Tables 1–17
Genes (441): ACAA1, ACAN, ACE2, ACP5, ACY1, ADA2, ADAM22, ADAMTS13, ADAMTS8, ADGRB3, ADGRE2, ADGRE5, ADGRG1, ADH4, AFP, AGRN, AGRP, AGXT, ALCAM, ALDH1A1, AMBP, AMN, ANGPTL1, ANGPTL3, ANGPTL4, AOC3, APOH, APOM, AREG, ARSA, ART3, ASAH2, ASGR1, ATP5IF1, AXL, B4GAT1, BAG3, BCAM, BOC, BPIFB1, BRK1, BSG, BTN2A1, BTN3A2, C19orf12, C2, C4BPB, CA12, CA4, CA5A, CBLN4, CC2D1A, CCL15, CCL16, CCL23, CCL27, CCL5, CCN1, CD109, CD14, CD163, CD200, CD274, CD276, CD300LG, CD302, CD34, CD4, CD55, CD58, CD59, CD79B, CD93, CD99, CD99L2, CDCP1, CDH2, CDH3, CDH5, CDH6, CDHR2, CDHR5, CDKN1A, CEP20, CES1, CES2, CES3, CHI3L1, CHMP1A, CHRDL1, CKAP4, CLEC10A, CLEC14A, CLEC1A, CLEC1B, CLEC4A, CLEC7A, CLIP2, CLMP, CLSTN2, CNDP1, CNPY2, CNPY4, CNTN1, CNTN2, CNTN3, CNTN5, CNTNAP2, COL18A1, COL4A1, COL9A1, COMP, CPE, CPM, CREG1, CRELD2, CRLF1, CSF1, CST6, CTSB, CTSD, CTSF, CTSO, CTSZ, CX3CL1, CXCL3, CXCL5, CXCL6, DAB2, DCBLD2, DCN, DCXR, DDC, DKK3, DLL1, DNAJA2, DNAJB1, DOK2, DPP4, DPP6, DPP7, DSC2, DSG2, DSG3, DSG4, EBAG9, ECE1, EFEMP1, EFNA1, EGF, EGFR, EIF4B, ENPP2, ENPP5, ENPP7, ENTPD5, ENTPD6, EPHA1, EPHA2, EPHB4, EPHB6, EPS8L2, ERBB2, ERBB3, ERBB4, ERBIN, ERP44, ESM1, F11R, F3, F7, F9, FABP1, FAP, FAS, FASLG, FBP1, FGF19, FGF21, FGFBP1, FIS1, FLI1, FLRT2, FOLR2, FOLR3, FST, FSTL3, FUCA1, FURIN, FYB1, GALNT2, GAS6, GCG, GCNT1, GDF2, GFAP, GFRA1, GFRA3, GGH, GGT1, GGT5, GLB1, GPC1, GPC5, GPNMB, GPR37, GRN, GSTA1, GSTA3, GUSB, HAO1, HAVCR2, HBEGF, HMOX1, HMOX2, HNMT, HS3ST3B1, HSD11B1, HYAL1, HYOU1, IDUA, IFNGR1, IFNLR1, IGF2R, IGFBP1, IGFBP2, IGFBP3, IGFBP6, IGFBP7, IGFBPL1, IGSF3, IL17D, IL17RB, IL18R1, IL1R1, IL32, IL36R, IL3RA, IL4R, IL6ST, INHBC, ISM1, ITGA11, ITGA5, ITGAM, ITGAV, ITGB2, ITGB5, ITIH3, ITM2A, JAM2, KIFBP, KLB, KLK13, KLK4, KLK8, KRT18, KYAT1, KYNU, L1CAM, LAT, LAT2, LAYN, LDLR, LEFTY2, LEP, LEPR, LGALS8, LIFR, LPL, LPO, LRIG1, LRP1, LRP11, LRRC25, LRRN1, LTA, LTBP2, LTBP3, LTBR, LYPD3, MANSC1, MAP4K5, MB, MCAM, MCFD2, MEPE, MERTK, MET, MFGE8, MGLL, MILR1, MITD1, MSR1, MSRA, MSTN, MVK, NAAA, NBL1, NCAM1, NCK2, NECTIN4, NELL2, NFASC, NFATC1, NME3, NOMO1, NOTCH1, NOTCH3, NPY, NRCAM, NRP1, NTRK2, NTRK3, OGN, OMD, OXT, P4HB, PAMR1, PAPPA, PCDH17, PCOLCE, PCSK9, PDCD6, PDGFC, PDGFRA, PHOSPHO1, PLA2G10, PLA2G15, PLA2G1B, PLA2G7, PLAT, PLAU, PLTP, PLXNA4, PLXNB2, PODXL, PON2, PON3, PPP1R12A, PRCP, PRELP, PROC, PRSS8, PTGDS, PTPRF, PTPRS, PTS, RARRES2, RBKS, RGMA, RGMB, ROBO1, ROBO2, ROR1, RP2, RTN4R, SCAMP3, SCARB2, SCARF2, SCG3, SCLY, SDC1, SELPLG, SEMA7A, SERPINA11, SERPINA12, SEZ6L, SEZ6L2, SHMT1, SIAE, SIGLEC1, SIRPB1, SIRT2, SLC39A14, SLC39A5, SLITRK6, SMAD1, SMOC1, SMPD1, SMPDL3A, SNAP23, SNAP29, SOD2, SORD, SOST, SPARCL1, SPINK5, SPINT1, SPON2, SPP1, SSC4D, ST3GAL1, ST6GAL1, STAT5B, STC2, SULT2A1, SUMF2, SUSD1, TACC3, TACSTD2, TBCC, TFPI, TFPI2, TFRC, TGFBI, TGFBR2, THBD, THBS2, THPO, THY1, TIMP4, TJAP1, TLR3, TMPRSS5, TNFRSF10A, TNFRSF11B, TNFRSF19, TNFRSF1A, TNFRSF1B, TNFRSF21, TNFRSF8, TNFSF10, TNFSF11, TNXB, TPP1, TREM2, TXLNA, TXNDC15, TYRO3, USO1, VASN, VCAM1, VCAN, VPS37A, VWA1, WFDC2, XG, XPNPEP2, YES1, YTHDF3

Column: 41588_2022_1199_MOESM4_ESM.xlsx-Supplementary_Table_8_-_Olink-Unnamed_3; 41588_2022_1199_MOESM4_ESM.xlsx-Supplementary_Table_9_-_Olink-Unnamed_3; 41588_2022_1199_MOESM4_ESM.xlsx-Supplementary_Table_10_-_Olink-Unnamed_3
Caption: We identified **1**  Supplementary Tables 1–17
Genes (1454): AARSD1, ABHD14B, ABL1, ACAA1, ACAN, ACE2, ACOX1, ACP5, ACP6, ACTA2, ACTN4, ACVRL1, ACY1, ADA, ADA2, ADAM15, ADAM22, ADAM23, ADAM8, ADAMTS13, ADAMTS15, ADAMTS16, ADAMTS8, ADCYAP1R1, ADGRB3, ADGRE2, ADGRE5, ADGRG1, ADGRG2, ADH4, ADM, AFP, AGER, AGR2, AGR3, AGRN, AGRP, AGXT, AHCY, AHSP, AIF1, AIFM1, AK1, AKR1B1, AKR1C4, AKT1S1, AKT3, ALCAM, ALDH1A1, ALDH3A1, ALPP, AMBN, AMBP, AMFR, AMIGO2, AMN, AMY2A, AMY2B, ANG, ANGPT1, ANGPT2, ANGPTL1, ANGPTL2, ANGPTL3, ANGPTL4, ANGPTL7, ANKRD54, ANPEP, ANXA10, ANXA11, ANXA3, ANXA4, ANXA5, AOC1, AOC3, APBB1IP, APEX1, APLP1, APOH, APOM, APP, APRT, AREG, ARG1, ARHGAP1, ARHGAP25, ARHGEF12, ARID4B, ARNT, ARSA, ARSB, ART3, ARTN, ASAH2, ASGR1, ATF2, ATG4A, ATOX1, ATP5IF1, ATP5PO, ATP6AP2, ATP6V1D, ATP6V1F, ATXN10, AXIN1, AXL, AZU1, B4GALT1, B4GAT1, BACH1, BAG3, BAG6, BAIAP2, BAMBI, BANK1, BAX, BCAM, BCAN, BCL2L11, BCR, BGN, BID, BIN2, BIRC2, BLMH, BLVRB, BMP4, BMP6, BOC, BPIFB1, BRK1, BSG, BST1, BST2, BTC, BTN2A1, BTN3A2, C19orf12, C1QA, C1QTNF1, C2, C2CD2L, C4BPB, CA1, CA11, CA12, CA13, CA14, CA2, CA3, CA4, CA5A, CA6, CA9, CALB1, CALB2, CALCA, CALCOCO1, CAMKK1, CANT1, CAPG, CARHSP1, CASP1, CASP10, CASP2, CASP3, CASP8, CBLIF, CBLN4, CC2D1A, CCDC80, CCL11, CCL13, CCL14, CCL15, CCL16, CCL17, CCL18, CCL19, CCL2, CCL20, CCL21, CCL22, CCL23, CCL24, CCL25, CCL26, CCL27, CCL28, CCL3, CCL4, CCL5, CCL7, CCL8, CCN1, CCN2, CCN3, CCN4, CCN5, CCS, CCT5, CD109, CD14, CD160, CD163, CD164, CD177, CD1C, CD200, CD200R1, CD207, CD209, CD22, CD244, CD27, CD274, CD276, CD28, CD2AP, CD300C, CD300E, CD300LF, CD300LG, CD302, CD33, CD34, CD38, CD4, CD40, CD40LG, CD46, CD48, CD5, CD55, CD58, CD59, CD6, CD63, CD69, CD70, CD74, CD79B, CD83, CD84, CD8A, CD93, CD99, CD99L2, CDC27, CDC37, CDCP1, CDH1, CDH15, CDH17, CDH2, CDH3, CDH5, CDH6, CDHR1, CDHR2, CDHR5, CDKN1A, CDKN2D, CDNF, CDON, CDSN, CEACAM1, CEACAM21, CEACAM3, CEACAM5, CEACAM8, CEBPB, CELA3A, CEP164, CEP20, CEP43, CEP85, CERT1, CES1, CES2, CES3, CETN2, CFC1, CGA, CGREF1, CHAC2, CHEK2, CHGB, CHI3L1, CHIT1, CHL1, CHMP1A, CHRDL1, CHRDL2, CIAPIN1, CKAP4, CLC, CLEC10A, CLEC11A, CLEC14A, CLEC1A, CLEC1B, CLEC4A, CLEC4C, CLEC4D, CLEC4G, CLEC5A, CLEC6A, CLEC7A, CLIP2, CLMP, CLPP, CLPS, CLSPN, CLSTN1, CLSTN2, CLTA, CLUL1, CNDP1, CNPY2, CNPY4, CNST, CNTN1, CNTN2, CNTN3, CNTN4, CNTN5, CNTNAP2, COL18A1, COL1A1, COL4A1, COL6A3, COL9A1, COLEC12, COMP, COMT, COPE, CORO1A, COX5B, CPA1, CPA2, CPB1, CPE, CPM, CPPED1, CPVL, CPXM1, CR2, CRACR2A, CRADD, CREG1, CRELD2, CRH, CRHBP, CRHR1, CRIM1, CRIP2, CRIPTO, CRISP2, CRKL, CRLF1, CRNN, CRTAC1, CRTAM, CRX, CSF1, CSF2RA, CSF3, CST3, CST5, CST6, CST7, CSTB, CTF1, CTRB1, CTRC, CTSB, CTSC, CTSD, CTSF, CTSH, CTSL, CTSO, CTSS, CTSV, CTSZ, CX3CL1, CXADR, CXCL1, CXCL10, CXCL11, CXCL12, CXCL13, CXCL14, CXCL16, CXCL17, CXCL3, CXCL5, CXCL6, CXCL8, CXCL9, DAB2, DAG1, DAPP1, DARS1, DBI, DBNL, DCBLD2, DCN, DCTN1, DCTN2, DCTN6, DCTPP1, DCXR, DDAH1, DDC, DDR1, DECR1, DFFA, DGKZ, DIABLO, DKK1, DKK3, DKK4, DKKL1, DLK1, DLL1, DNAJA2, DNAJB1, DNAJB8, DNER, DNMBP, DNPH1, DOK2, DPEP1, DPEP2, DPP10, DPP4, DPP6, DPP7, DPT, DPY30, DRAXIN, DRG2, DSC2, DSG2, DSG3, DSG4, DTX3, DUOX2, DUSP3, EBAG9, ECE1, EDA2R, EDAR, EDIL3, EFEMP1, EFNA1, EFNA4, EGF, EGFL7, EGFR, EGLN1, EIF4B, EIF4EBP1, EIF4G1, EIF5A, ELOA, ENAH, ENG, ENO1, ENO2, ENPP2, ENPP5, ENPP7, ENTPD2, ENTPD5, ENTPD6, EPCAM, EPHA1, EPHA10, EPHA2, EPHB4, EPHB6, EPHX2, EPO, EPS8L2, ERBB2, ERBB3, ERBB4, ERBIN, EREG, ERP44, ESAM, ESM1, EZR, F11R, F2R, F3, F7, F9, FABP1, FABP2, FABP4, FABP5, FABP6, FABP9, FADD, FAM3B, FAM3C, FAP, FAS, FASLG, FBP1, FCAR, FCER2, FCGR2A, FCGR2B, FCGR3B, FCN2, FCRL1, FCRL2, FCRL3, FCRL5, FCRL6, FCRLB, FEN1, FES, FETUB, FGF19, FGF2, FGF21, FGF23, FGF5, FGFBP1, FGFR2, FGR, FHIT, FIS1, FKBP1B, FKBP4, FKBP5, FKBP7, FLI1, FLRT2, FLT1, FLT3, FLT3LG, FLT4, FMNL1, FMR1, FOLR1, FOLR2, FOLR3, FOSB, FOXO1, FOXO3, FRZB, FST, FSTL3, FUCA1, FURIN, FUS, FUT8, FXN, FXYD5, FYB1, GAL, GALNT10, GALNT2, GALNT3, GALNT7, GAS6, GBP2, GBP4, GCG, GCNT1, GDF15, GDF2, GDNF, GFAP, GFER, GFOD2, GFRA1, GFRA2, GFRA3, GGA1, GGH, GGT1, GGT5, GH1, GH2, GHRHR, GHRL, GKN1, GLB1, GLO1, GLOD4, GLRX, GLT8D2, GMPR, GNE, GNLY, GOLM2, GOPC, GP1BA, GP2, GP6, GPA33, GPC1, GPC5, GPKOW, GPNMB, GPR37, GRAP2, GRK5, GRN, GRPEL1, GSAP, GSTA1, GSTA3, GSTP1, GUCA2A, GUSB, GYS1, GZMA, GZMB, GZMH, HAGH, HAO1, HARS1, HAVCR1, HAVCR2, HBEGF, HBQ1, HCLS1, HDGF, HEBP1, HEXIM1, HGF, HGS, HK2, HLA-DRA, HLA-E, HMBS, HMOX1, HMOX2, HNMT, HNRNPK, HPCAL1, HPGDS, HS3ST3B1, HS6ST1, HSD11B1, HSP90B1, HSPA1A, HSPB1, HSPB6, HSPG2, HTRA2, HYAL1, HYOU1, ICA1, ICAM1, ICAM2, ICAM3, ICAM4, ICAM5, ICOSLG, IDI2, IDS, IDUA, IFNG, IFNGR1, IFNGR2, IFNL1, IFNLR1, IGF1R, IGF2R, IGFBP1, IGFBP2, IGFBP3, IGFBP4, IGFBP6, IGFBP7, IGFBPL1, IGSF3, IGSF8, IKBKG, IKZF2, IL10, IL10RA, IL10RB, IL11, IL12B, IL12RB1, IL13, IL13RA1, IL15, IL15RA, IL16, IL17A, IL17C, IL17D, IL17F, IL17RA, IL17RB, IL18, IL18BP, IL18R1, IL18RAP, IL19, IL1A, IL1B, IL1R1, IL1R2, IL1RAP, IL1RN, IL2, IL20, IL20RA, IL22RA1, IL24, IL2RA, IL2RB, IL32, IL33, IL33R, IL34, IL36R, IL3RA, IL4, IL4R, IL5, IL5RA, IL6, IL6R, IL6ST, IL7, IL7R, ILKAP, IMPA1, ING1, INHBC, INPP1, INPPL1, IPCEF1, IQGAP2, IRAG2, IRAK1, IRAK4, ISLR2, ISM1, ITGA11, ITGA5, ITGA6, ITGAM, ITGAV, ITGB1, ITGB1BP1, ITGB1BP2, ITGB2, ITGB5, ITGB6, ITGB7, ITIH3, ITM2A, IVD, JAM2, JCHAIN, JUN, KAZALD1, KCNIP4, KDR, KEL, KIFBP, KIR2DL3, KIR3DL1, KIRREL2, KIT, KITLG, KLB, KLK1, KLK10, KLK11, KLK12, KLK13, KLK14, KLK4, KLK6, KLK8, KLRB1, KLRD1, KRT14, KRT18, KRT19, KRT5, KYAT1, KYNU, L1CAM, LACTB2, LAG3, LAIR1, LAIR2, LAMA4, LAMP2, LAMP3, LAP3, LAT, LAT2, LAYN, LBP, LBR, LCN2, LDLR, LEFTY2, LEP, LEPR, LGALS1, LGALS3, LGALS4, LGALS8, LGALS9, LGMN, LHB, LHPP, LIF, LIFR, LILRA2, LILRA5, LILRB1, LILRB2, LILRB4, LILRB5, LPCAT2, LPL, LPO, LRIG1, LRP1, LRP11, LRPAP1, LRRC25, LRRN1, LSM1, LSP1, LTA, LTA4H, LTBP2, LTBP3, LTBR, LTO1, LXN, LY6D, LY75, LY9, LY96, LYAR, LYN, LYPD1, LYPD3, LYPD8, MAD1L1, MAEA, MAGED1, MANF, MANSC1, MAP2K6, MAP3K5, MAP4K5, MAPK9, MAPT, MARCO, MASP1, MATN2, MATN3, MAVS, MAX, MB, MCAM, MCFD2, MDGA1, MDK, MED18, MEGF10, MEGF9, MEP1B, MEPE, MERTK, MESD, MET, METAP1, METAP1D, METAP2, MFAP3, MFAP5, MFGE8, MGLL, MGMT, MIA, MIF, MILR1, MITD1, MLN, MME, MMP1, MMP10, MMP12, MMP13, MMP3, MMP7, MMP8, MMP9, MNDA, MOG, MPHOSPH8, MPI, MPIG6B, MPO, MRPL46, MSLN, MSMB, MSR1, MSRA, MSTN, MTPN, MUC13, MUC16, MVK, MYO9B, MYOC, MZB1, MZT1, NAAA, NADK, NAMPT, NBL1, NBN, NCAM1, NCAM2, NCAN, NCF2, NCK2, NCLN, NCR1, NCS1, NDRG1, NDUFS6, NECTIN2, NECTIN4, NEFL, NELL1, NELL2, NFASC, NFATC1, NFATC3, NFKBIE, NGF, NID1, NID2, NINJ1, NME3, NMNAT1, NOMO1, NOS1, NOS3, NOTCH1, NOTCH3, NPDC1, NPM1, NPPB, NPPC, NPTN, NPTX1, NPTXR, NPY, NRCAM, NRP1, NRP2, NRTN, NSFL1C, NT5C3A, NT5E, NTF3, NTF4, NTRK2, NTRK3, NUB1, NUCB2, NUDC, NUDT2, NUDT5, NXPH1, OBP2B, ODAM, OGFR, OGN, OLR1, OMD, OMG, OPTC, OSCAR, OSM, OSMR, OXT, P4HB, PADI2, PADI4, PAEP, PAG1, PAK4, PAM, PAMR1, PAPPA, PARK7, PARP1, PBLD, PCDH1, PCDH17, PCOLCE, PCSK9, PDCD1, PDCD1LG2, PDCD5, PDCD6, PDGFA, PDGFB, PDGFC, PDGFRA, PDGFRB, PDLIM7, PDP1, PEAR1, PEBP1, PECAM1, PFDN2, PFKFB2, PGF, PGLYRP1, PHOSPHO1, PI3, PIGR, PIK3AP1, PIK3IP1, PILRA, PILRB, PKLR, PLA2G10, PLA2G15, PLA2G1B, PLA2G2A, PLA2G4A, PLA2G7, PLAT, PLAU, PLAUR, PLIN1, PLIN3, PLPBP, PLTP, PLXDC1, PLXNA4, PLXNB2, PLXNB3, PM20D1, PMVK, PNLIPRP2, PNPT1, PODXL, PODXL2, POLR2F, PON2, PON3, PPCDC, PPIB, PPM1A, PPME1, PPP1R12A, PPP1R2, PPP1R9B, PPP3R1, PPY, PQBP1, PRCP, PRDX1, PRDX3, PRDX5, PRDX6, PREB, PRELP, PRKAB1, PRKAR1A, PRKCQ, PRKRA, PRL, PROC, PROK1, PRSS2, PRSS27, PRSS8, PRTFDC1, PRTG, PRTN3, PSG1, PSIP1, PSMA1, PSMD9, PSME1, PSME2, PSMG3, PSPN, PSRC1, PTEN, PTGDS, PTH1R, PTK7, PTN, PTPN1, PTPN6, PTPRF, PTPRM, PTPRN2, PTPRS, PTS, PTX3, PVALB, PVR, PXN, QDPR, QPCT, RAB37, RAB6A, RAB6B, RABEPK, RABGAP1L, RAD23B, RANGAP1, RARRES1, RARRES2, RASA1, RASSF2, RBKS, RBP2, RBP5, RCOR1, REG1A, REG1B, REG3A, REG4, RELT, REN, RET, RETN, RGMA, RGMB, RGS8, RHOC, RIGI, RILP, RNASE3, RNASET2, RNF41, ROBO1, ROBO2, ROR1, RP2, RRM2, RRM2B, RSPO1, RSPO3, RTBDN, RTN4R, RUVBL1, RWDD1, S100A11, S100A12, S100A16, S100A4, S100P, SAMD9L, SCAMP3, SCARA5, SCARB1, SCARB2, SCARF1, SCARF2, SCG2, SCG3, SCGB1A1, SCGB3A2, SCGN, SCLY, SCP2, SCRN1, SDC1, SDC4, SELE, SELP, SELPLG, SEMA3F, SEMA4C, SEMA4D, SEMA7A, SEPTIN9, SERPINA11, SERPINA12, SERPINA9, SERPINB1, SERPINB5, SERPINB6, SERPINB8, SERPINB9, SERPINE1, SESTD1, SETMAR, SEZ6L, SEZ6L2, SF3B4, SFRP1, SFTPA1, SFTPA2, SFTPD, SH2B3, SH2D1A, SHMT1, SIAE, SIGLEC1, SIGLEC10, SIGLEC15, SIGLEC5, SIGLEC6, SIGLEC7, SIGLEC9, SIRPA, SIRPB1, SIRT2, SIRT5, SIT1, SKAP1, SKAP2, SLAMF1, SLAMF6, SLAMF7, SLAMF8, SLC16A1, SLC27A4, SLC39A14, SLC39A5, SLIT2, SLITRK2, SLITRK6, SMAD1, SMAD5, SMARCA2, SMOC1, SMOC2, SMPD1, SMPDL3A, SNAP23, SNAP29, SNCG, SNX9, SOD1, SOD2, SORCS2, SORD, SORT1, SOST, SPARC, SPARCL1, SPINK1, SPINK4, SPINK5, SPINK6, SPINT1, SPINT2, SPOCK1, SPON1, SPON2, SPP1, SPRY2, SRC, SRP14, SRPK2, SSB, SSC4D, SSC5D, ST3GAL1, ST6GAL1, STAMBP, STAT5B, STC1, STC2, STIP1, STK11, STK24, STK4, STX16, STX4, STX6, STX8, STXBP3, SUGT1, SULT1A1, SULT2A1, SUMF2, SUSD1, SUSD2, TACC3, TACSTD2, TAFA5, TANK, TARBP2, TBC1D17, TBC1D23, TBC1D5, TBCB, TBCC, TBL1X, TCL1A, TCL1B, TCN2, TDRKH, TEK, TFF1, TFF2, TFF3, TFPI, TFPI2, TFRC, TGFA, TGFB1, TGFBI, TGFBR2, TGFBR3, TGM2, THBD, THBS2, THBS4, THOP1, THPO, THY1, TIA1, TIE1, TIGAR, TIMD4, TIMP1, TIMP3, TIMP4, TINAGL1, TJAP1, TLR3, TMPRSS15, TMPRSS5, TMSB10, TNC, TNF, TNFAIP8, TNFRSF10A, TNFRSF10B, TNFRSF10C, TNFRSF11A, TNFRSF11B, TNFRSF12A, TNFRSF13B, TNFRSF13C, TNFRSF14, TNFRSF19, TNFRSF1A, TNFRSF1B, TNFRSF21, TNFRSF4, TNFRSF6B, TNFRSF8, TNFRSF9, TNFSF10, TNFSF11, TNFSF12, TNFSF13, TNFSF13B, TNFSF14, TNNI3, TNR, TNXB, TP53, TP53INP1, TPMT, TPP1, TPPP3, TPSAB1, TPT1, TRAF2, TREM2, TREML2, TRIAP1, TRIM21, TRIM5, TSHB, TSLP, TSPAN1, TST, TXLNA, TXNDC15, TXNDC5, TXNRD1, TYMP, TYRO3, UBAC1, ULBP2, UMOD, USO1, USP8, UXS1, VAMP5, VASH1, VASN, VAT1, VCAM1, VCAN, VEGFA, VEGFC, VEGFD, VIM, VMO1, VNN2, VPS37A, VPS53, VSIG4, VSIR, VSTM1, VSTM2L, VTA1, VTCN1, VWA1, VWC2, VWF, WARS1, WAS, WASF1, WASF3, WFDC12, WFDC2, WFIKKN1, WFIKKN2, WIF1, WNT9A, WWP2, XCL1, XG, XPNPEP2, XRCC4, YES1, YTHDF3, ZBTB16, ZBTB17

Column: 41588_2022_1199_MOESM4_ESM.xlsx-Supplementary_Table_11_-_Soma-Unnamed_1
Caption: We identified **1**  Supplementary Tables 1–17
Genes (1204): A2M, A4GALT, AAGAB, ACAA1, ACAN, ACBD6, ACE, ACOT8, ACP5, ACTN2, ADAM11, ADAM15, ADAM23, ADAMTS13, ADAMTSL2, ADGRF5, ADIPOQ, ADK, ADM, AGA, AGER, AGR3, AGRN, AGRP, AGT, AHSP, AIFM1, AIMP1, AK4, AKR1B10, AKR1C1, AKR1C3, AKR1C4, AKT2, ALB, ALCAM, ALDH5A1, ALDOB, ALPL, AMH, AMIGO2, AMY1A, AMY2A, AMY2B, ANGPT2, ANGPTL1, ANOS1, ANTXR1, ANTXR2, APCDD1, APOA1, APOA2, APOA5, APOB, APOC3, APOE, APOF, APOL1, APOL3, APOM, ARAF, ARFGAP1, ARFIP2, ARHGEF7, ARL1, ARL2, ARL5B, ARSK, ART3, ASAH1, ASAH2, ASPN, ASPRV1, ATF6, ATF6B, ATP13A1, ATP1B1, ATP1B2, ATP1B3, ATP2A3, AURKB, AXIN2, AZGP1, B2M, B3GALT2, B3GNT2, B3GNT8, B4GALT1, B4GALT2, BACH1, BACH2, BATF, BCAM, BCAR3, BCHE, BDNF, BGN, BIRC5, BIRC7, BMP3, BMP4, BMP6, BMP7, BMP8B, BOC, BPIFA2, BPIFB1, BRF1, BST1, BTG2, BTN3A1, C11orf87, C14orf93, C1GALT1C1, C1QC, C1QTNF1, C1QTNF3, C1QTNF5, C1R, C1orf162, C1orf226, C1orf56, C3, C3orf18, C5orf46, C6orf58, C8G, CA10, CA3, CA4, CA6, CABP7, CACNA2D3, CAMK1, CAMK1D, CAMP, CAPNS1, CARD18, CASQ1, CAST, CBFB, CBLN1, CCDC126, CCDC80, CCK, CCL1, CCL11, CCL15, CCL17, CCL18, CCL19, CCL21, CCL22, CCL23, CCL25, CCL28, CCL3L1, CCM2, CCN4, CCN6, CCNB2, CD109, CD14, CD160, CD163, CD164L2, CD177, CD248, CD27, CD300A, CD300C, CD33, CD36, CD3E, CD46, CD48, CD5, CD5L, CD7, CD79A, CD86, CD8A, CD8B, CD96, CDCP1, CDH11, CDH15, CDH17, CDH5, CDH7, CDH8, CDHR3, CDKN2B, CDSN, CEACAM8, CEBPB, CELA1, CELA2A, CES1, CETN2, CFB, CFD, CFHR1, CFP, CGREF1, CHAD, CHEK1, CHFR, CHGB, CHL1, CHRDL1, CHST12, CHST15, CHST9, CKAP2, CKMT1A, CLCA2, CLEC11A, CLEC12A, CLEC2A, CLEC4C, CLGN, CLK2, CLPSL1, CLU, CNDP1, CNMD, CNN1, CNTN1, CNTN4, CNTN5, COA3, COCH, COL13A1, COL1A1, COL2A1, COL3A1, COL6A3, COLEC10, COLEC11, COLEC12, COLGALT1, COMP, COMT, COPS2, COPS7B, COX4I2, COX6C, CP, CPA2, CPB1, CPM, CPN2, CPOX, CPQ, CPT1B, CR1, CR2, CREB3L4, CREBBP, CREG1, CRIP1, CRIPT, CRISP2, CRISPLD2, CRP, CRTAC1, CRTAM, CRYBB1, CRYZL1, CSF1R, CSF3, CSMD2, CSRP3, CST1, CST2, CST4, CST5, CST6, CST7, CTHRC1, CTNNB1, CTRB1, CTRB2, CTRL, CTSA, CTSE, CTSF, CTSH, CTSO, CTSS, CTSV, CTSZ, CX3CL1, CXCL11, CXCL12, CXCL16, CXCL5, CXCL9, CYB561D1, CYB5R1, CYCS, CYP3A4, DAP, DAPK1, DCLK1, DCP1A, DCUN1D5, DDAH1, DDT, DDX46, DEFA1, DEFA5, DEFB1, DEFB112, DEFB113, DEFB121, DEFB132, DEFB4A, DEPP1, DES, DGKB, DHFR, DHX8, DHX9, DIPK1C, DKK2, DKK3, DKK4, DKKL1, DLG2, DLG3, DLK1, DLK2, DLL1, DLL4, DLX4, DMKN, DNAJB4, DNAJB9, DNAJC4, DNER, DPEP2, DPYSL3, DRGX, DSG1, DSG2, DTX1, DUSP26, DVL2, EBAG9, EBI3, ECRG4, EDA, EDAR, EDC4, EDDM3A, EDIL3, EEA1, EFEMP1, EFHD1, EFNB2, EFS, EGFL6, EGFLAM, EGFR, EHMT2, EIF3G, ELANE, ELAPOR1, ELK3, EMC1, EMC4, EMC8, ENG, ENO2, ENOX1, ENTPD1, ENTPD3, ENTPD5, EPHA4, EPHB4, EPO, ERAP1, ERAP2, ERP44, ESM1, ETFA, EXTL2, F10, F11, F13B, F2, F5, F8, FABP9, FADD, FAM151A, FAM174A, FAM177A1, FAM20A, FAM20B, FAM234B, FAM241B, FAM3B, FAM3D, FAP, FASLG, FBLN1, FBP1, FBXL4, FCER1A, FCER2, FCGR3B, FCMR, FCN2, FCN3, FCRL1, FCRL4, FCRL6, FGF19, FGF8, FGFBP1, FGFBP3, FGFR1, FGL1, FJX1, FKBP6, FLRT2, FLRT3, FLT1, FLT3LG, FLT4, FMOD, FOLH1, FOLR1, FOLR2, FOXJ2, FOXM1, FSTL1, FTMT, FUT5, FZD10, GABBR2, GAL3ST1, GAL3ST2, GALE, GAS6, GBP1, GBP2, GBP6, GC, GCK, GDA, GDF10, GDF2, GDF5, GFRA2, GFRAL, GGH, GHRH, GHRL, GKN2, GLTPD2, GNG11, GNLY, GNPTG, GNS, GOLM1, GOLM2, GOT1, GP1BA, GP5, GPC1, GPC3, GPC6, GPNMB, GPT, GRAP, GRAP2, GRB7, GREM2, GRIA4, GRID2, GRN, GSR, GSTA1, GSTA4, GUCA1A, GULP1, GUSB, GXYLT1, GZMA, GZMK, H2AC25, H2BC21, H2BC26, H6PD, HAAO, HAMP, HAT1, HAVCR1, HAVCR2, HBB, HBD, HBEGF, HBQ1, HBZ, HERC5, HEXB, HHIP, HJV, HLA-DRB3, HLA-G, HMGN1, HMOX1, HNF4A, HNRNPH1, HOMER1, HOMER2, HOPX, HPGD, HPGDS, HS3ST4, HS3ST5, HS6ST1, HS6ST2, HSCB, HSD17B8, HSPA13, HSPG2, HTATIP2, HTN1, HTN3, HYAL1, IAPP, IBSP, ICAM4, ICAM5, IDS, IDUA, IFIT2, IGF1, IGF1R, IGF2, IGF2R, IGFALS, IGFL3, IGLL1, IL10RA, IL12B, IL15RA, IL17RA, IL17RB, IL17RD, IL18BP, IL19, IL1B, IL1R1, IL1R2, IL2, IL20RB, IL21, IL22RA2, IL26, IL2RB, IL33R, IL34, IL36RN, IL37, IL3RA, IL5RA, IL6ST, IMPA1, IMPDH1, IMPDH2, INHBA, INHBB, INHBC, INSL3, INSR, IQCF1, ISLR2, ITGAL, ITIH1, ITIH3, ITIH5, ITLN1, ITM2B, ITM2C, ITPRIPL1, JAG1, JAKMIP3, JPH1, JPH4, KAZALD1, KCNA10, KCNE5, KCNMB3, KDR, KDSR, KERA, KIF3A, KIR2DL3, KIR2DL4, KIR2DS4, KIR3DL1, KIR3DL3, KIRREL2, KISS1, KIT, KITLG, KL, KLB, KLK11, KLK12, KLK13, KLK6, KLK7, KLRB1, KLRC3, KLRG2, KMT2C, KNG1, KPNA2, KREMEN1, KRT1, KRT19, KRT5, KRT7, KRTDAP, KYAT1, L1CAM, LACRT, LAG3, LAMC2, LARGE1, LAYN, LCN1, LCN10, LCN2, LCP1, LCT, LEAP2, LEFTY2, LEPR, LGALS3, LGALS3BP, LGALS7, LGALS9, LGMN, LHCGR, LIFR, LILRA4, LILRA5, LILRB1, LILRB2, LILRB4, LIN7C, LINGO1, LMAN2, LMOD1, LOC102724197, LOXL3, LPO, LRFN1, LRFN5, LRIG1, LRIG3, LRP11, LRP8, LRRC15, LRRC32, LRRC4B, LRRC4C, LRRC74A, LRRK2, LRRTM2, LRRTM4, LRTM2, LSAMP, LSM4, LTB4R, LTBP4, LTBR, LTF, LTO1, LUM, LY75, LY9, LYVE1, MACROD1, MAGEA10, MAGEA3, MAGEB10, MAN1A2, MAN1C1, MAN2B2, MANBA, MANSC1, MAP1LC3A, MAP2K2, MAP2K4, MAP4K1, MAPK8, MAPKAPK5, MARCKSL1, MASP1, MAT2B, MATN2, MBL2, MDM4, MED4, MET, METTL1, MFAP2, MFAP4, MFGE8, MGP, MICA, MICALL2, MICB, MINPP1, MLF1, MLN, MMP1, MMP19, MMP2, MMP3, MMP7, MMP8, MMP9, MOB4, MOCS3, MPO, MPZ, MPZL2, MRC1, MREG, MRPL21, MRPL33, MRPL58, MSMP, MSR1, MST1, MST1R, MTAP, MTHFD2, MUC1, MUC16, MUCL1, MUL1, MUSK, MX1, MXRA8, MYBPC1, MYL3, MYL7, MYOM2, MYOM3, MYZAP, MZF1, NAAA, NAALAD2, NAALADL1, NAGLU, NAIF1, NAT1, NBL1, NCAM1, NCAN, NCF2, NCMAP, NCOA2, NDST1, NDUFB4, NDUFS4, NEFL, NEGR1, NELL1, NELL2, NEO1, NEU1, NEURL4, NFKBID, NHLRC3, NLGN1, NMRAL1, NNAT, NOG, NOTCH3, NPFF, NPIPB3, NPPA, NPTX1, NPTX2, NPW, NR1H2, NRBP1, NRCAM, NRG1, NRP1, NRP2, NRXN1, NRXN3, NSDHL, NT5C3A, NT5E, NTF3, NTM, NTN4, NTRK3, NTS, NXPH1, NXPH2, OAZ1, OBP2B, OCIAD1, OLFM1, OLFM2, OLFM3, OLFML3, OMD, OMG, OPCML, OSM, OTC, OTUD5, P4HA2, PACSIN1, PAK3, PAK6, PALM, PAM, PAPPA, PARK7, PARP16, PAWR, PCDH10, PCDH9, PCDHA4, PCDHGA1, PCDHGA10, PCK1, PCLAF, PCOLCE, PCOLCE2, PCSK9, PCYOX1, PDCD6, PDGFB, PDGFRA, PEAR1, PECAM1, PEF1, PENK, PET117, PGLYRP1, PGRMC2, PHGDH, PIGR, PIK3CG, PILRA, PITPNB, PKD2, PKDCC, PLA2G12B, PLA2G7, PLAAT4, PLAU, PLAUR, PLCG1, PLEKHA4, PLG, PLTP, PLXDC1, PLXNA1, PLXNB2, PLXND1, PMEL, PNLIP, PNLIPRP1, POFUT3, POLR1C, POMC, POMGNT2, PPBP, PPIG, PPP3R1, PPP3R2, PPY, PRCP, PRG2, PRG3, PRKG1, PRND, PROC, PROK2, PROS1, PRPF6, PRR27, PRRG1, PRSS1, PRSS2, PRSS27, PRSS3, PRSS57, PRTN3, PSAP, PSD, PSD2, PSG5, PSMA2, PSMA5, PSMA7, PSMB9, PTGES3, PTH, PTK2B, PTPN4, PTPRS, PZP, QPCT, QSOX2, RAB14, RAB17, RAB26, RAB27A, RABEPK, RACGAP1, RAD51, RAD51D, RAPGEF5, RARRES1, RARRES2, RBL2, RBM19, RBM24, RBM3, RBP5, RCN3, RCVRN, RDH16, REG1A, REG1B, REG3A, REG3G, RELB, RETN, RFNG, RGMA, RGMB, RGS1, RGS8, RNASE3, RNASET2, RNF122, RNF128, RNF146, RNF149, RNF24, RNF8, ROBO1, ROBO2, ROR1, RPN1, RPS10, RPS19, RPS4X, RPS6KB1, RRM1, RRM2, RSPO1, RSPO2, RTN4R, RUFY1, S100A10, S100A13, S100A4, S100P, SAA1, SAA2, SAXO6, SCARA5, SCARF2, SCG5, SCGB3A1, SCGN, SCN2B, SCP2D1, SCUBE1, SDC3, SDCBP, SEC13, SECTM1, SEL1L2, SELE, SELENOS, SELENOW, SELL, SELPLG, SEMA3E, SEMA3G, SEMA4A, SEMA4B, SEMA6A, SEMA6B, SEMA6C, SEMA7A, SEMG1, SERPINA10, SERPINA11, SERPINA7, SERPIND1, SERPING1, SFRP1, SFRP4, SFTPD, SFXN5, SHBG, SHISA2, SIAE, SIGIRR, SIGLEC12, SIGLEC15, SIGLEC7, SIGLEC8, SIRT2, SIRT3, SKIL, SLAMF7, SLAMF8, SLC22A16, SLC35G2, SLC5A8, SLC6A14, SLIT2, SLIT3, SLITRK3, SLITRK6, SMIM9, SMPD1, SMPDL3A, SNAP25, SNRPF, SNX4, SNX7, SOD2, SOD3, SOST, SPARCL1, SPATA9, SPHK1, SPINK4, SPINK7, SPINK9, SPINT1, SPOCK2, SPOCK3, SPON1, SPRN, SST, ST3GAL1, ST3GAL6, ST6GALNAC2, STAB2, STAU1, STC1, STIM1, STK16, STMN1, STMN2, STOML1, STX1A, STXBP6, SULT1B1, SUMF1, SUMF2, SURF1, SVEP1, SYT5, TAC4, TAF10, TAPBPL, TBCA, TBPL1, TCL1A, TCN1, TCN2, TCP11, TDO2, TEK, TEX29, TFF1, TFF2, TFF3, TFPI, TFPI2, TFRC, TG, TGFB3, TGFBI, TGFBR3, THBS1, THBS3, THSD1, TIE1, TIGIT, TIMD4, TIMP2, TINAGL1, TK1, TLL1, TLR5, TMCC3, TMED10, TMEM106A, TMEM132B, TMEM132C, TMEM154, TMEM52B, TMEM59L, TMEM70, TMEM9, TMX2, TMX3, TNC, TNFAIP6, TNFRSF11B, TNFRSF13C, TNFRSF17, TNFRSF1A, TNFRSF1B, TNFRSF21, TNFRSF8, TNFSF18, TNFSF8, TNNI2, TNR, TNS4, TNXB, TOM1L2, TOMM20L, TOR1AIP1, TP53, TP53I11, TP53I13, TPD52L1, TPM2, TPMT, TPO, TPP1, TPSAB1, TPSB2, TPST1, TRAPPC3, TREM2, TREML2, TRIL, TST, TXNDC15, UBB, UBD, UBE2D1, UBE2D2, UBE2D3, UCHL1, UGP2, UMOD, UNC5B, UPK3BL1, UTS2, UXS1, VAMP2, VARS1, VASN, VBP1, VCAM1, VEGFA, VLDLR, VNN2, VOPP1, VPS28, VPS29, VSTM4, VTN, VWA1, VWA2, VWC2, VWF, WFDC3, WFIKKN2, WIF1, WNT3A, WNT5A, YBX1, YBX2, ZAP70, ZFYVE27, ZNF276, ZNF334, ZNRF3, ZWILCH, ZWINT
